Paper: PMC11892207
Source: Rummagene, which extracts columns of genes from supplementary tables. Genes are given as human symbols even where the study used another organism, and not in the table's order.

Column: 41065_2025_Article_405.nxml-Table_1-Gene_name
Genes (50): CDC25C, CFP, ATM, XDH, ANPEP, CKS1B, C3, CCNB2, MDM2, CDC37, BUB1B, HSP90AA1, CFHR1, RB1, CD46, CDK1, CDKN1B, NPM1, CDKN2A, CCND2, MAOA, BIN1, CDK6, CCNE1, CCND1, CDC25B, CDKN2B, SIRT1, SFN, CFD, CDK2, CCNA1, NR3C2, USP7, ADH1C, TP53BP2, MYC, HSD11B2, EP300, CREBBP, RPA1, NUCLEOLIN, TP53, DAXX, BTN1A1, CDKN2C, CCNB1, HPGD, CDK4, MAX
